Paper: PMC6176317
Source: Rummagene, which extracts columns of genes from supplementary tables. Genes are given as human symbols even where the study used another organism, and not in the table's order.

Column: fonc-08-00421.nxml--Gene
Caption: HBOCS patients from the Volga district, Republic of Tatarstan (106 of Tatar ancestry and 9**3**)  Germline nucleotide variants in HBOCS patients from Volga District, Republic of Tatarstan and in healthy subjects from Non-Finish European population (NFE)BRCA1BRCA2CDH1CHEK2MUTYHFANCIMSH2RAD51C
Genes (8): BRCA1 BRCA2 CDH1 CHEK2 FANCI MSH2 MUTYH RAD51C
